Source: Rummagene, which extracts columns of genes from supplementary tables. Genes are given as human symbols even where the study used another organism, and not in the table's order.

Genes (10): UGT1A1, UGT1A8, UGT1A4, UGT2B15, UGT2B17, UGT1A3, UGT1A7, UGT1A9, UGT2B7, UGT1A10
Column: srep17778.nxml--Unnamed_0
Caption: The kinetic results were shown in **Table 3**  The inhibition kinetic parameters and types of TKIs on UGTsImatinibUGT1A1UGT1A4UGT1A7UGT1A9UGT2B17HLMs

Genes (5): UGT1A9, UGT1A1, UGT1A7, UGT2B17, UGT1A4
Column: srep17778.nxml--enzymesresource
Caption: The kinetic results were shown in **Table 3**  The inhibition kinetic parameters and types of TKIs on UGTsImatinibUGT1A1UGT1A4UGT1A7UGT1A9UGT2B17HLMs

Paper: PMC4672351
